Source: Rummagene, which extracts columns of genes from supplementary tables. Genes are given as human symbols even where the study used another organism, and not in the table's order.

Genes (7): KPNA4, GAPDH, BCAT1, ETNK1, EP300, BPTF, BRD4
Column: 12935_2020_1497_MOESM1_ESM.xlsx-Sheet1-Genes
Caption: Biosystems, Foster City, CA. The sequences of primers used were shown in Additional file **1**  Additional file 1: Table S1. The sequences of primers used in qRT-PCR

Paper: PMC7488530
